Paper: PMC12613403
Gene lists read by software from the paper's tables and supplementary files (Rummagene). Names were converted to human gene symbols, whatever the organism studied; row order is not kept.

Column: 12913_2025_Article_13655.nxml-Table_2-Code; 12913_2025_Article_13655.nxml-Table_3-Factor_codes; 12913_2025_Article_13655.nxml-Table_5-Factor_codes
Genes (10): F11 F9 ATP5PF F10 F3 F5 F8 F2 F12 F7
